Paper: PMC10563764
Gene lists read by software from the paper's tables and supplementary files (Rummagene). Names were converted to human gene symbols, whatever the organism studied; row order is not kept.

Column: Table1.XLSX-Sheet1-Unnamed_1
Caption: Click here for additional data file
Genes (20): RPN1, GYS1, CD2AP, TLN1, NDUFA11, NCKAP1, NUBPL, IQGAP1, MYH10, SLC3A2, FLNA, DSTN, MYL6, OXSM, NDUFS1, SLC7A11, ACTN4, FLNB, ACTB, LRPPRC
